Paper: PMC7111522 (part 1 of 3)
Source: Rummagene, which extracts columns of genes from supplementary tables. Genes are given as human symbols even where the study used another organism, and not in the table's order.

Column: supp_gr.251405.119_Supplemental_Table_S1.xlsx-S1C_gene_lists-Supplemental_Table_S1C_Lists_of_genes_used_in_this_study_Related_to_Fig_2_and_Fig_S4
Caption: Supplemental Material
Genes (1228): PLCL2 SIPA1L2 MAST2 ZNF536 NCKAP5L OCRL CEP170 ANKRD50 URB2 MCM4 ATP7A NUP205 ZNF609 SCAP ERC1 LRPPRC NHSL1 CECR2 SEC24B RNF216 BPTF AP2A2 ZNF521 TBC1D9B EWSR1 LAMB2 KDM5C ATF7IP ARHGAP21 APAF1 NUP153 KLHL36 HIP1 KLHDC3 PALB2 DHX57 IGDCC3 RBSN CASK NSF ARID1A USP24 MTREX FXR2 WDR11 SHPRH VPS18 PCDH18 EPHB2 NAV3 ST18 SEC31A CCT8 DHX16 MAP4K4 OSBPL1A FNDC3A MSH3 DLG5 URI1 DIS3L CHD2 ANAPC1 ASH1L HDAC3 TENM4 GSE1 USP47 COPB2 ACSL3 VPS41 ZBED4 KIF13A POLG TMEM94 FLNA ZNF768 PLEKHM2 ATP13A2 GBF1 DNMT1 PTPRK CEP192 SIN3A ALAS1 GOLGA3 ADGRL1 FREM2 CPSF3 SPTBN1 WDR7 EPB41L2 FARP1 PTPN11 FIG4 SPTAN1 TRAPPC9 EFTUD2 FAT1 GTF3C3 DDX42 ARFGEF3 OBSCN PLXND1 IGSF3 PKN1 USP10 PARG GPRIN1 MAPK8IP3 MYH9 GFM2 CMAS ERBIN KIFC1 HTT KDM2A ZFHX3 TAF15 KATNIP UTP20 KIF14 DROSHA IPO9 COL4A2 EML4 N4BP2 AGAP1 KIF5C TYRO3 DHX8 NOS2 WDR59 PRAG1 DAAM1 PDS5B FOCAD IQGAP2 MN1 CTNND1 PTPN23 USP19 SND1 ZSWIM6 TBC1D16 KAT6B TRIP12 CC2D2A ADGRL3 PRMT2IP CCT5 COPG1 DIAPH1 PRRC2A DOP1A HSPA4 SART3 SKIC3 ANK3 UBA1 USP5 CAMSAP2 ALMS1 GTF3C2 SGSM2 MKI67 MED12 MCM6 ZNF106 PRPF6 AP1G1 CRB2 PIK3CA IWS1 FBN2 EPRS1 SFMBT1 GNL2 CTNNAL1 ZFHX2 RAD54L2 PREX2 KIF20B TSR1 POLR3B GRAMD4 FAM193A HEATR5B MMRN1 POLR1A TRIM24 PAPSS1 TASOR2 ZFYVE9 IARS2 NRIP1 PHLPP2 CYFIP1 NFRKB USP38 FUS FNIP2 PYGB JAK1 NBR1 ADGRB2 CAD CSE1L AGBL5 MAP1B LRRC41 GBA2 EPPK1 PACS1 CLASP1 ATP5F1A EXTL3 NUP188 BCOR DENND5B HTATSF1 SNRNP200 FBH1 EIF3B SMARCAL1 CUL5 PPP2R3A TOPBP1 TASOR XPR1 BIRC6 KIAA1549L MTHFD1L PEX1 DDX46 GTF2I PDCD11 SOS1 LARP1 NCOR2 ZBTB10 RAPGEF2 RB1CC1 DDX5 CCT7 BCORL1 PRRC2B SMCHD1 PTPRD ITPKB SH3PXD2B HNRNPUL1 ROCK1 HK1 PREP PTPRF TMTC4 RPRD2 MAP1A CCDC88C PPP1R26 ATP9A MPRIP PARD3 NOTCH3 BRCA2 KMT2A RGS12 LEMD3 ABCA1 KANK1 URB1 TOP2B ZBTB16 CEP295 EXOSC10 PUM1 VCL PBRM1 AHCTF1 ADNP NIPBL HMGXB3 AHDC1 AHNAK2 ARMCX2 CCDC88A GON4L POLRMT NUP98 RAB3GAP2 DDX54 UBR5 NCAPG2 SMC3 STAT3 DOCK6 TNKS MAPK8IP2 ADAR CPT2 UTRN MIB1 ATAD2B KAT14 NAA15 PI4KA DENND5A PCNX1 HECTD1 TNKS2 FXR1 HSPG2 STAG2 DOCK7 FASTKD2 NACAD PIP4K2B LONP2 PHF14 WDFY3 TBCD WDR47 PDZD8 BOD1L1 RALGAPA2 BMS1 RBBP6 KTN1 PHLDB1 UNC13A TPR STAT1 ANAPC5 ELFN1 LRP2 NDUFS1 NUP107 UBR3 AKAP12 NPEPPS TENM2 ZC3H18 CENPF SPG11 ZFHX4 CSDE1 RARS1 NSD1 ZFR SALL1 LZTS1 PLCH1 TTC3 AGRN CCT6A YEATS2 BSN JUP PRPF8 PDE3B MTHFD1 PFAS SMARCD1 ADAMTS9 SEC14L1 TECPR2 CASP8AP2 SLC12A6 NEFM NOTCH1 DYNC2H1 SF3B3 EOMES DIP2B TRANK1 SPAST PHF2 USP7 BAZ2A SON XPO6 CDK5RAP2 AP2B1 IPO8 GTF3C4 MED13 MDC1 KANK2 MEGF8 TOP2A MYO1B CDH2 ZNF644 TCP1 MSH6 OGDH TCP11L1 NOL11 CACNA1H NCAPG CAPRIN1 ICE1 IMPDH2 HECW2 BCAR1 LRP4 PTPRS USP32 HCFC1 HSD17B4 NCOA3 EEF2 ZNF638 PJA1 PTPN13 ANK2 SLU7 UACA ZC3H13 PIK3R1 GIT1 LARS1 PLXNA2 KIF4A BRWD3 TRO KMT2D ZNF574 TAF1 PHRF1 MFN2 MIOS ADCY3 ZZEF1 SPEN NES ELP1 SETDB1 BAG6 NUP155 CPLANE1 CNOT12 SUPT6H CELSR3 ZNF217 KIF26A UBR1 SCAF11 PLEC WAPL DNAJC13 BRPF3 PLXNA4 MAML3 HSPH1 WDR48 MED14 SIPA1L1 PIK3CB CLTC KIAA1671 PPFIBP1 RBM15B VPS13B AGL PIKFYVE EML1 ABCA3 ARID1B NUP93 HEATR6 ZNF687 KNL1 SRP72 KNDC1 KDM4A FGFR1 AKAP11 MAP3K1 FLNB CHD1 GREB1 ARID2 MICALL1 VIRMA ANKRD27 SMARCC2 SORL1 USP40 NF1 KIF23 TPP2 PSME4 GEMIN4 DOCK3 STRN4 HDLBP YLPM1 RBM10 ATP1A1 LRRC8D INSR TRIM36 ATXN2L FOXK1 RPAP1 WDTC1 ACLY SMC2 PIK3R4 ZMYM4 RTN4 MYO10 GPRASP2 MTR HEATR5A RSF1 PHF20 POLD1 FAM171A2 ZNF407 AKAP13 RPTOR XPO5 KNTC1 PDZD4 XRN2 CKAP5 STAG1 TET1 NRDC ATR TNPO3 CTR9 IFT140 RFC1 EPC2 FYN RUSC2 PCNX3 TLN2 CHD3 EHMT2 FANCD2 ECPAS AHNAK SEC24D PPP1CA DHX30 MAP4 SVIL FEM1B DST OSBP IPO5 FBXL19 SGO2 APBB1 ZNF516 PPP2R1A UBAP2L SYNE2 NISCH OBSL1 ASAP1 CTNNA2 DAXX EPHA7 LPCAT1 ARFGEF1 PLXNA1 TNRC18 TMEM131L LPIN2 WNK1 DHX9 MARK4 IPO7 EXOC2 PSMD1 KIF3C CKAP2 ARHGEF12 PARP1 AARS1 PHKA2 ZEB1 BAZ2B CHAF1A ARVCF HECW1 THOC2 XPOT KDM1A NSD3 CEMIP2 POLR2A TRIM28 ADGRA3 ESYT1 CROCC TBC1D1 TCF20 ABCA2 PTPRG FHOD3 SMARCAD1 RAD21 ZDBF2 EIF4G2 PTPRZ1 HDAC5 MED13L MYO18A DDB1 TRIO NCOR1 KIF15 JMJD1C ROR2 APC2 ACTN1 MARF1 ZRANB1 AFDN KMT2C SMARCA1 GCN1 MYLK NCAPD3 ANKRD17 ADCY6 RICTOR TICRR TTI1 AQR UBE4B MED24 KIF5A VPS8 ERBB2 LONP1 CAPN1 TRPC4AP ATP5F1B IGF2BP1 SMARCC1 CIC AP2A1 PPIP5K2 ZNF282 INTS1 TUT4 ZFYVE16 PCDH1 RANBP6 IMMT GNPTAB HUWE1 WDR6 APC GNAS GLDC KIFAP3 AMPH TIMELESS NAV2 SCAF1 IPO11 DHX36 USP11 CTNNB1 SART1 ROBO1 FAF1 LATS2 FN1 ZZZ3 CDC5L TP53BP2 PFKM RIF1 RAI1 TADA3 DCAF1 HBS1L HDAC2 TRRAP GREB1L ZNF423 NEO1 PI4KB FLII PDZD2 IDE CLASP2 ATP2C1 ADGRL2 IQSEC1 CUL1 PPP6R1 ZKSCAN1 ARMCX4 CPNE2 NYNRIN KMT2B RABEP1 FAT4 EHBP1 PTPRU PDXDC1 BDP1 SRRM2 NSD2 DIP2C MYCBP2 SMG1 NUP133 ZNF592 VPS35L CRYBG3 PKP4 RRM1 MTMR1 SZT2 ATP6V0A1 SBNO1 RACGAP1 BLM USP4 COPA UBA2 VPS13A KLHL11 CUL4B ZNF608 SMG6 SREBF2 SCYL2 DCTN1 HADHA SCAF4 TNIK MAP1S RHOT1 LLGL1 BRCA1 TBC1D10B CCAR2 XRCC5 UNC13B BAZ1B SHROOM3 KALRN DOCK11 CREBBP CYFIP2 KIF1B PPFIA1 DMXL2 SMC6 LRP6 FBXO11 MTMR3 MAGI1 DYNC1H1 VPS35 EIF4G3 R3HCC1L DDR1 AP3D1 POLE KLHL9 CEP350 PLS3 SPIDR VCPIP1 CUL7 GLI2 SSRP1 TEX2 KARS1 NIN STON2 LRP1 SPTBN2 PRR12 ARHGEF40 NCAPD2 ZNF770 ANKIB1 TANC2 LAMA1 SEC16A ARHGEF2 TSC2 VCP ATM PLCB3 DICER1 IGF1R TULP4 ADNP2 PPP4R3B UBE4A SRBD1 SAP130 MYH10 PSMD2 LTN1 PCNT MADD TRIM37 TARS3 IBTK PASK LRBA HNRNPL FGD1 CELSR2 VPS13D UBTF EXOC4 CEP250 SYNE1 ARHGEF17 ANKFY1 CLCN3 PHLPP1 WWP2 PPP2R5D SNX19 FASN AGTPBP1 WDHD1 STAT5B GOLGA4 DMXL1 FRAS1 IQGAP1 TBC1D9 FBN1 SF3B1 KIF1C RAI14 ZNF292 GRIP1 CERT1 ANKRD11 ACTN4 PHF3 DDX50 NAV1 CNOT1 DENND4A IGF2R FAM171A1 DENND2A USP48 KIF5B ZMYM2 NAA35 XRCC6 ARFGEF2 DCLRE1A CRMP1 EIF5B UBE2O TARS1 HSPA9 BRD7 RALGAPB PHKB RBL2 ASCC3 CCT4 ARHGAP35 IFT172 CDC42BPA ESPL1 MED1 ATG2B DOP1B USP34 SCN3A PRRC2C SDK2 SF3B2 MTA2 SEC23B MTMR4 EPB41 PHGDH ELAPOR2 KBTBD2 SPAG9 RAPGEF1 HELZ2 SYNJ1 BCL9 RBM22 ZSWIM8 STRBP ROCK2 LRP5 NEDD4L EDC4 PPP1R9B CHD9 MXRA5 MTOR MCM3AP EP300 RAVER1 SNX14 CENPE NNT KDM5A CTNNA1 RLF C2CD3 SETX TTF1 TAX1BP1 NEURL4 POLR3A LONRF1 CLSPN KIF11 PLXNB2 HSPA8 ENC1 TLN1 EIF4A2 THSD7A PABPC4 FBN3 SMC4 ALS2 THADA VCAN XAB2 ZMYND8 MAGED2 LIG3 AP1B1 FBXW11 PNPLA6 POLR1B PER1 BAHCC1 USP1 SETD1A CDK12 BUD13 DOCK1 TOP3A PHIP PPP4R3A ADGRV1 AKAP9 MDN1 TP53BP1 GAS1 ZFYVE26 MGAT3 MYO9A UBE3B POLR2B JARID2 KIF3B NBEA HIF1A ZMYM3 NF2 CHD8 ASXL1 SEC24C AKAP6 FRY PATZ1 HLTF VWA8 AFF2 DHX38 LYST RTCB CHD6 EEA1 SCAF8 PARP4 PRDM16 AP2M1 SAAL1 RRP12 ATP2B4 MAP3K4 VARS1 THRAP3 DDX24 BLTP3A NT5DC2 SMARCA5 MSH2 HECTD4 USP9X BCR PLCD1 ACACA PTCH1 SCRIB ABCC4 INPPL1 SALL2 MAGI3 CTNND2 LRIG1 MIA3 MACF1 CEBPZ RABGAP1 EPHA3 PLEKHG1 WASHC5 PCIF1 PREX1 COPG2 KAT6A NUP214 ARHGAP32 BRD8 GSN KIDINS220 SIPA1L3 KDM2B HSPD1 F8 RNF20 FRYL SETD2 ACTG1 CDC42BPB MYO9B DLGAP5 CAND1 CHD7 TEX15 POGK HNRNPU NFX1 USP9Y TTLL12 PPP4R1 ZNF197 EHMT1 HERC2 DSP ZNF445 MAP2 PCM1 ATAD2 NUP160 BRD1 ATP2B1 ATOSA CTCF CELSR1 KIF21A GOLGA5 GEMIN5 HERC1 VPS13C TRAPPC11 EIF2AK4 ATRX OGFOD1 ASPM SEC23A KIF1A ZNF318 XPO7 FAT3 IRS2 NEK9 EIF3A KLHL5 SHROOM2 AMER1 OGA PITRM1 UPF1 MYO5A JAG1 DDX1 SALL4 SLC4A2 SUPT16H OPA1 IQGAP3 HDAC6 LTA4H ZNF462 SACS EP400 SETD1B DCHS1 NOTCH2 TIAM1 PLCG1 SYNRG CAMSAP1 UNC79 MTCL2 CCT3 GAPVD1 KPNB1 RB1 SASH1 TSHZ1 BAZ1A DHX32 EPG5 PEG10 KDM3A HEATR1 CDK13 CPS1 CPSF1 NUMA1 WDCP ICE2 PIK3C2A DHX15 SMG5 KDM5B NCOA2 UBR4 FANCI SPAG5 WNK3 ARHGAP29 IARS1 SYDE2 REV3L MFHAS1 COPB1 PITPNM1 TENM3 POGZ PTK2 TTC28 HASPIN CABIN1 GTF3C1 DNMBP TNS3 WWC3 RANBP2 SMARCA4 CHD4 SLK RPA1 LMTK2 SOS2 DHTKD1 LTBP4 EIF4G1 KDM3B KIF21B DGKD NCKAP1 ZC3H4 QSER1 DPYSL3 BLTP2 ATG2A PRKDC PEX5 ORC1 VPS39 PJA2 LONRF2 MAGED1 FLNC CLIP2 MORC2 GLI3 PRR14L PLXNB1 ITPRID2 BLTP1 RAB11FIP4 MGA BUB1 ODC1 GRK2 MCM2 RNF213 WDR3 DNTTIP2 MAPK6 AP3B1 PIK3C2B SBF1 RNF10 RASAL2 UBE3A IFT122 DZIP3 DIS3 KDM4B TJP1 MPDZ BRPF1 ANKRD12 TUT7 CUL3 ACO1 PDS5A SREBF1 ABL1 PSD3 INTS2 TACC2 NBAS GOLGB1 EIF4ENIF1

Column: supp_gr.251405.119_Supplemental_Table_S1.xlsx-S1C_gene_lists-Unnamed_1
Caption: Supplemental Material
Genes (1228): TUBA1A GOLGA2 DAG1 THBS4 KATNIP TBC1D9 USP7 IARS1 TRANK1 RNF40 BIRC6 RAD21 EIF4A2 SAP130 MN1 TLN2 ACO1 XRCC5 ANAPC1 CRB2 SAFB IQGAP3 POLR1B JUP SMG6 AP2B1 DLGAP5 KMT2B KPNB1 WDTC1 LPCAT1 UBE4A GOLGB1 DNMT1 ZDBF2 PKN1 PFKM SCYL1 BLTP2 SQLE WDFY3 EIF3D GPRASP2 PTPRD PIK3C2B SREBF2 SCRIB SEC31A NF1 WDR24 SCN3A BCOR AHDC1 GTF2I HEATR1 SART1 SLIT2 PCM1 ZFYVE9 TNKS AP3D1 GIT1 FNIP2 EXOC4 PRR14L PI4KB RANBP6 MICU1 MKI67 OSBP SEC23B CHD3 SALL1 RNF31 ABCF1 RB1 TRIO TNFRSF21 SMARCC2 AFG3L2 ZER1 ARHGAP35 MMUT XPO6 NCOA2 AKAP6 EIF2AK4 ECPAS RRM1 MYO9B DACT1 ZEB2 SETD1B GSN PRR12 ELP1 KMT2D TIMELESS CSTF2T ATP5F1A MRPS30 EPHA2 PTPRS NCOR2 HNRNPM PEX5 DDX24 CUL3 PLCB3 N4BP2 ATP6V0A1 NPEPPS SLX4 HIPK1 ZMYND8 DDX5 SRPRA SVIL SLU7 MAGED2 DPYSL3 FLNA FZD2 CMTR1 ZFHX4 SMCHD1 MCM2 ERBB4 PLEKHM2 NEDD4 MCMBP ZFYVE26 MGA APC GTF3C1 PTPN13 ABCA2 MFN2 RBL2 MYO1B ATP13A2 UBR5 PTPRK MAP1B NRIP1 GTF2IRD1 USP47 WDR3 PYGB LONP1 MORC3 WNK3 AKAP13 ATXN10 SCAF1 WNK1 PLAA CPAMD8 MAP4K4 PDXDC1 ELFN1 FAF1 NYNRIN HSPG2 GPRIN1 KAT14 MTOR REXO1 SMARCD1 MYO1E ROCK2 ACTB COPG2 KANK2 CUL2 CNOT1 VPS35L FAT3 ATP2A2 UNC45A APC2 TRAP1 PPP1R15B HTT XRN2 NCAPD2 ENC1 NAV1 PEX1 SPTBN1 ZNFX1 ARID1B SEC24D ZNF217 MED13 EIF4G1 CHD9 IMPDH2 SNRNP200 GOLGA5 VCL WDR1 PPFIBP1 POLRMT CCAR2 TYRO3 KIF20A TLE3 XRCC6 ANKEF1 DMXL2 BRD8 PARG NBAS ADGRB2 SART3 KLHL12 KALRN LTBP3 SPG11 CTNNB1 GOLGA4 ATF7IP THADA TRRAP UBA1 HSP90AA1 GTF3C3 UQCRC1 HSPA4 CEP350 ARHGAP28 HYOU1 ARHGEF2 KIF13B FNDC3A MED12 WDR11 THSD7A ZNF106 ARHGAP45 ANKFY1 ZMYM2 ADGRA3 GNL2 RNF216 OGDH OCRL EPB41 BAG6 SHROOM2 NBR1 FASTKD2 PRAG1 DIP2C SETD2 TUT4 SALL2 PLEC IQGAP1 NISCH KIFBP DENND5A ITPKB IRS1 XAB2 CKAP5 YARS1 PEX6 NCOA3 DLG5 GBF1 POLR3A COPG1 IARS2 SETDB1 URB1 RAB3GAP1 WDR7 WSCD1 ACTN4 ICE1 ARHGEF12 RACGAP1 DHX38 MYLK CHD6 AKAP11 USP48 SEC16A KIF1B NUP205 VPS13B AKAP12 CELSR3 RLF GON4L SH3BP4 ARID1A RSF1 CAMSAP1 CENPB IDH2 PRMT2IP FAT4 CEP250 LARP1 ZC3H4 CADPS2 PPP2R1A GPATCH8 NELL2 EPG5 NUP188 CRMP1 MIOS CDK13 DDR1 KAT6B TMEM132C USP32 HELZ2 TOPBP1 KIDINS220 ACO2 UBE2O MED24 EML4 TUBGCP3 ATRN KNL1 MTMR4 ACLY AARS1 PSMD1 HIP1 TP53BP2 UBE3C COPB2 SYMPK HADHA EFL1 ANKRD11 PTPRG RPA1 GCN1 UNC13B MYH9 CCT4 SUPT5H RIF1 MARK4 COPA OPA1 FLII CHD8 ABCC1 RAI14 ANK3 KDM5B LRBA HDAC2 RAI1 AMOTL2 SMC3 ATP9A QRICH1 POLR2A GPRASP1 DSP LTBP4 CDH2 SPATA20 AGTPBP1 UBE3A NACAD AHNAK2 KLHL5 PCDH18 RTCB SND1 ARFGEF3 PPP4R1 COG4 SYNRG CTNNA1 SACS TPR AFF2 VAC14 KBTBD6 TWNK IPO8 NAT10 FBXW11 RAB3GAP2 SASH1 PHF2 BAZ1B TECPR2 ATP11A PTPN23 TBC1D14 PLXNB1 PABPC4 KMT2C KIAA1549L FBXL19 RAPGEF2 CELSR2 RASA1 FBXL5 SRP68 CCT8 KDM3B PHIP XPO5 CACNA1H PWP1 ESYT1 AMOT AGRN HEATR6 HECTD1 PAN2 RABGAP1 EDC4 ATP2B1 HMGXB3 HSPH1 CHD1 KIF3B PDZRN3 KDM4A BAHCC1 PTPRJ PATJ ADAMTS12 DDX21 EP300 PHLPP1 PHF20 HK1 JAK1 UBTF STRIP1 DNAJC13 FREM2 KIF1A UBE4B CYFIP1 VPS39 GFM1 RNF10 CCT7 FAT1 SH3PXD2B SPART NOL8 TENM4 CPLANE1 GLG1 DAAM1 SF3B3 KDM3A PRPF6 RANBP2 VIRMA AFDN PHF8 ALDH18A1 AP2A1 ATP5F1B SMARCA4 RAPGEF1 GLDC EPHB2 SGO2 CSDE1 EXTL3 RBM15B HCFC1 TTF1 SFSWAP IFT122 COP1 EP400 ILF3 MYOF GPC3 LAMA1 BRD1 ZFHX3 SON EIF4G3 PRRC2C LRP1 CTNNBL1 NUP214 ACTG1 TRIP12 KAT6A MTMR3 IVNS1ABP SIK2 TSC2 MAST4 USP5 SEC24C XPOT AKNA PREX2 PLS3 TACC2 CTNND1 SMC1A WIZ KDM2A MAGEL2 ZNF516 MXRA5 HMGCR KIAA0586 ABR PPP1R26 MAP1S DOCK3 TADA3 GOLGA3 LIMCH1 IFT140 SMC6 RRP1B SALL4 ROBO1 ASXL1 TOP1 KIFAP3 RCOR2 PDK3 ATIC AREL1 SPEN EXOC2 RABL6 SUPT16H VIM TRIM24 PPP5C MAP4 ACSL4 MBTPS1 SF3B1 PTPRA KIF21B CENPF ATP1A1 GBE1 HSP90AB1 WDR6 BRD4 FXR1 HSPA9 DKC1 NEO1 FANCI PTPRZ1 CTCF CPSF1 CLIP2 PAPPA ADAR PJA2 BRD9 DHX9 ZC3H7A ZMYM3 DSG2 FBN2 TNKS2 EIF3B PITPNM1 NOTCH3 MPDZ MADD RIC1 STAT3 NIPBL ASAP3 ROCK1 URB2 HEATR5A PRKDC HECTD4 LAMB2 NUMA1 DOCK4 PLK3 PREP MAP2 UBR3 SCAF11 NOTCH1 GREB1L KIF2A SPAG9 ARMCX2 TARS1 SIN3A DYNC1H1 PARP4 KIF5C MPRIP SPTBN2 TENM3 DENND4C MAP7D1 UBR4 DHX40 GTPBP4 GSPT1 ADGRL3 RB1CC1 CIT BLM EIF4G2 CDC20 MTCL2 USP22 BSN PCNT FGD1 FMNL2 KDM5A DDX1 DAB2IP BLTP3A ITSN1 PALLD FBN1 HSD17B4 PUM1 HNRNPUL1 USP24 CYFIP2 FGFR2 VPS35 TCP1 DNM2 PEG10 OBSL1 CABIN1 FBH1 SPTAN1 KTN1 MTHFD1L FOXK1 CAPRIN1 NEK9 CIC NUP133 SHROOM3 ABL1 GAPVD1 TIAM1 MED1 CELSR1 MACF1 PCNX1 NCKAP1 DIS3 PDZD4 LTN1 WASHC5 ANKRD50 LRP2 CDC42BPB NLGN3 EIF4ENIF1 ODC1 NES CHD4 NUP160 MSH2 RALGAPB NUP153 RGS12 ZNF407 LMTK2 STAG2 DST USP1 SMS CAND1 TBC1D9B TMEM94 FBXO11 ARFGEF1 NSD2 TAF15 TBCD AHNAK MYO9A PTK2 EFTUD2 SEC23A KPNA2 MTIF2 TOGARAM1 WAPL MTA2 EIF2AK1 BBS2 RPAP1 LRRC8D CDK12 NCAPG2 SEC23IP TTC3 GALNT11 HERC1 SUPT6H BPTF KLHL7 POLE IMMT PCDHGB6 TRAF4 PCNX3 PREX1 EHMT2 HIF1A PLCH1 MAPK8IP3 MAML3 GANAB CPT2 KLHL2 SLC8A2 DYNC2H1 DCAF1 SDK2 PJA1 EHMT1 PPFIA1 MMRN1 ADGRV1 NFE2L1 TJP1 ZNF318 USP10 SEC14L1 DPYSL5 CUL7 GALNT2 MTHFD1 TCP11L1 MMS19 PNPLA6 KIF5B U2AF2 PARP1 STAG1 CLASP1 TNRC18 IPO7 IQGAP2 LAMC1 ZSWIM8 JAG1 GREB1 PIK3C2A TBC1D16 HDAC6 HSPA8 VPS18 NUP93 NT5DC2 WNK2 BCAR1 MAP3K1 ATP11C AQR USP4 GPD2 TARS2 APBB1 PTPRU MSH6 GEMIN5 ADGRL2 MCM6 PPP4R3B MAPK6 TRIM28 TPX2 SMARCA1 RFC1 PTPN11 KIF4A TASOR RAVER1 CCT2 DOCK11 SH3RF1 PHKB IGF2R SMO CUL1 DOCK1 NUP107 GGNBP2 DENND2A ARAP1 DCAF13 ANAPC5 CECR2 PIK3CA XPO7 HUWE1 DOCK7 KIF13A ZFR PDS5A FN1 STAT1 KIF26A FASN UTRN DDX54 HDLBP AP2M1 DDX50 EIF3A CDK5RAP2 RNF123 ZBED4 NCOA1 KBTBD2 UGDH CEP192 RETREG2 PTK7 HDAC5 PHGDH ADAM15 HK2 CTR9 ZNF462 BOD1L1 SEMA6B STAU1 PLXNA1 GAK MYH10 HERC2 SETX FAM171A1 MORC2 ARID2 CCDC88C GNL1 NARS1 TEP1 SCAP EPRS1 NCOR1 UPF2 DOP1B DHX57 UBA2 BRPF1 UTP20 CSE1L STRBP ADD1 PXDN RTN4 KEAP1 RTF1 RICTOR DMXL1 NLRP2 PLXNB2 DHX15 ZNF423 PSMD2 AKAP9 LRP5 FSCN1 PARD3 PSME4 PRPF8 KIAA1671 KNDC1 MYO10 HEATR5B PRDM16 CCDC88A MED13L KIF1C ZNF777 DICER1 VCP CHD7 POLR2B CTNND2 XPR1 LTBP1 PHF14 ZEB1 FOCAD EPHB4 SSRP1 IRS2 FHOD3 SORL1 SRBD1 INSR PIKFYVE NEDD4L LRP6 ANKRD12 DIP2B TACC3 BAZ2B RBM22 MYO1C DNAJA1 VPS41 LRPPRC LTA4H USP34 POGZ FGFR1 SKIC3 POLR1A VCAN CREBBP LEMD3 SNX19 FGFR3 TNPO3 DDX3X TRAPPC11 YLPM1 LLGL1 TCF20 BCR USP54 PARP14 SETD1A CLCN3 DNTTIP2 EPHA7 NCKAP5L NNT ADCY6 ZZEF1 HTATSF1 FXR2 CAMSAP2 GNPTAB CLTC CPSF3 PDCD11 CDC5L ATG9A CAST MSH3 TEX10 ARFGEF2 PPP1R9B TOP2B PGD KDM5C DDX42 TLN1 CERT1 PIK3R4 DHX30 VPS13D FYN PSMD6 NOL11 METTL13 AP1B1 KDM1A PFKL TAF1 SYNE2 PDS5B ACSL3 PKP2 CUL9 GARRE1 SMARCC1 KLHL36 PACS1 SOX4 LARS1 NCAPD3 ALMS1 ZNF197 RUSC2 WDHD1 ENO1 FKBP4 ZMYM4 SEC24B ZNF608 IBTK MAP1A PKM SBF1 FYCO1 LIG3 DHX36 DHX8 GFM2 MYCBP2 RABEP1 PLEKHG1 ABCA3 SLK PHKA2 ZC3H13 MIA3 BRWD3 GTPBP1 IRF2BPL ACACA CLIP1 NFX1 DPF2 ANKRD17 CEMIP2 PRRC2B UNC13A POLG OBSCN SMG1 MCM3AP MTREX FLNB LAMB1 HSPD1 EPB41L1 FIG4 ZNF521 APAF1 PCDH1 CEP170 PHF3 LRRC41 SDK1 DENND5B RHOT1 ALS2 PRRC2A EXT1 DNAAF5 ERBB2 NRDC DPYSL2 ERBIN TPP2 PAPSS1 ATP7A TAX1BP1 LMTK1 FTSJ3 RNF213 UPF1 TP53BP1 SMARCA5 WWC3 USP33 ARHGEF17 INTS1 TASOR2 TBC1D1 RIPOR1 APEH PPP4R3A ATXN2L FLNC PSD3 ABCA1 MIB1 ZNF292 UBC PFAS EEF2 TCOF1 MYO18A RNF19B BUB1 EML3 IWS1 RAB11FIP4 MAGEE1 GNAS DDB1 USP11 IPO5 MEGF8 IGF1R SBNO1 ATG2A SIPA1L1 SIPA1L3 RBM10 CCT5 ZSWIM6 CCT6A PER1 ZNF687 AKT1 BMS1 TOP2A ATM KLHL11 ADGRL1 ANK2 LRP4 HEPH SRRM2 THRAP3 NOC3L TRIM71 CTNNA2 ADNP2 NIN BRPF3 SYNE1 NUP98 CRYBG3 DIAPH1 HBS1L ADNP TTC28 PPP6R1 HLCS PRX MYO5A STAT5B RNF20 MCM3 SNX14 GBA2 UBAP2L CNOT12 SKIC2 PBRM1 VARS1 KIF21A BCL9L SF3B2 NUP155 PATZ1 CPS1 MAGED1 USP9X BAZ2A IGDCC3 ARMCX4 PLCD1 CHPF DCTN1 TEX2 SPAG5 JMJD1C ARCN1 LPIN2 THOC2 CEBPZ ZC3H18 EIF5B KDM4B KMT2A PLCG1 VPS13A RALBP1 BRD7 CAD DCHS1 PTCH1 KDM2B DROSHA ATRX MDC1 KLHL9 COL4A2 DENND2B GSPT2 RAD54L2 WDR48 SIPA1L2 MCM4 ASCC3 SPAST NSD3 USO1 VPS13C DDX46 BCORL1 PTPRF ITGB5 NSD1 FBXO21 TRAPPC9 TXNRD1 COPB1 SMARCAL1 NBEA DOCK6 NOTCH2 AP1G1 MDN1 JARID2 USP19 ZSCAN29 CAND2 STRN4 BLTP1 FBN3 CTNNAL1

Column: supp_gr.251405.119_Supplemental_Table_S1.xlsx-S1C_gene_lists-Unnamed_2
Caption: Supplemental Material
Genes (627): SMC4 ZNF423 THADA LIMK2 ANKRD50 TOP2B UBA1 TRIP12 CREBBP NES MED13 XPO5 NF1 APC2 KNL1 DAAM1 DDX50 MACF1 RAD54L2 FAT1 ADNP2 KPNB1 USP7 ADGRL1 MAML3 WAPL NUP214 PTPRM AKAP12 NBR1 DCAF1 STAG2 LMTK2 NAV3 ZFYVE9 PPP4R3A NEDD4L TSHZ3 RGMA FOXK1 STON2 ZKSCAN1 BSN SP8 TP53BP1 NT5DC2 TRIM24 MAP1S OPA1 FBXO11 MTOR PTPN21 IARS2 NUAK1 PTPRS GIT1 ZSWIM6 ZNF236 TNPO2 C14orf132 TECPR2 CLIP2 FBXL19 MEGF8 ZDBF2 IPO9 MYOF NUP188 SH3RF1 SIPA1L3 KDM3B ASCC3 CSE1L ACACA CYLD COPG2 ATMIN AP1G1 HTT ZKSCAN2 KMT2B MAP2 PIKFYVE RHOBTB2 AR ATP9A WASHC5 FNIP2 NCOA2 COL2A1 KIAA1549 RNF213 DYNC1H1 USP31 ZNF804A PRRC2A SND1 UBAP2L WDR7 TLE1 NRIP1 NBEA VCP TOPBP1 SIPA1L2 CHD4 XPO7 GBF1 KDM3A ASXL3 ZFR DICER1 BAHCC1 ZNF106 TJP1 EIF2AK4 TASOR2 TENM4 ZZZ3 EXTL3 SPEN CELSR1 KAT6A ZNF644 MN1 KLHL9 ACLY PSMD2 SON REXO1 GPRIN1 DOCK3 MAP1A TRIM28 FOCAD ZSWIM9 DGCR2 MGA UBR4 AKAP11 ZNF770 SYNRG RAB11FIP4 VPS35 DHX38 ZRANB1 ZNF516 FBH1 ERBB2 KIAA0232 LTBP4 HECTD1 DCTN1 USP1 DOP1B DOCK1 ABCA3 MIB1 USF3 FASN USP32 BOD1L1 SPAG9 AGAP1 FNDC3A DENND5B XPO6 USP24 IARS1 NCOA6 IGF2BP1 TLN2 TBCD TTC28 BCL9L INPPL1 NISCH RANBP2 FAT4 MGAT3 TRRAP IPO7 PLEKHG3 DDR1 ARHGAP32 AGAP2 ZFHX4 ASXL1 AGRN NFE2L1 UPF1 SF3B1 NUP155 NNT PSME4 SHROOM3 TSHZ1 SMCHD1 DHX57 UBE4B BAG6 CAND1 SETD2 AP2A1 RLF IFT140 HECW1 AFF4 SNRK ARHGAP5 ARID1B SMCR8 CYFIP2 KIF26A NOTCH2 CCP110 AKAP13 TNKS2 DDB1 ANKS1A SPAST PREX2 OBSCN IREB2 LIG4 PRR12 COL18A1 SPTB NCAPD2 PLXNB2 TRIO MED1 PCDH17 ATP5F1B WWP1 TEX2 ARHGEF7 TTBK2 FBXW11 RBM15B MSH6 MAPK6 SF3B3 KDM5A WNK3 MPRIP CAMSAP2 AARS1 ARHGEF17 RTN4 APC DCLRE1A USP47 DIP2B LRP1 CTNNB1 ENC1 DIP2C SREBF2 LTN1 GTPBP1 GRB10 BRD10 TRANK1 AMOTL2 TIAM1 NBAS TENM3 LRBA HUWE1 TNKS NWD2 ERBIN PTPN13 DHX8 NSD1 PLXNA4 PLEKHG1 GLDC XPOT ROBO2 TENM1 CCAR2 HERC1 BACH2 IGF1R MYLK CEP170B GNPTAB PRKDC PHF3 HIVEP2 ADCY1 CYFIP1 EFR3B ZMYM4 KIF1B NUP153 DHX9 STOX2 HIPK1 DIS3 DLG5 MTCL2 AHNAK2 UNC13A RB1CC1 ICE1 ZNF462 BCR OCRL AREL1 PLXNA2 BICD2 PTPRG INTS1 PTPRZ1 MYO5A AQR AHDC1 DACT1 N4BP2 SEC31A AKAP6 ARHGEF12 BLTP3B DGKD SHC3 HCFC1 VPS13D ZMYM3 ZNF217 MYO9A POLR2B HNRNPUL1 HELZ2 CUL7 SMG6 KIF21B ASAP1 TRIM37 PSD3 CRYBG3 KIF14 ASPM ARID2 PLEKHM2 TULP4 SMG1 SEC24C MTMR3 BRD1 CASP8AP2 PHGDH PKN1 PPP1R26 IBTK ABL1 RIF1 PIK3C2B PSMD1 HECTD4 ZMIZ1 IL17RD KIAA1549L CAMSAP1 MFHAS1 ZNF687 ADAR SBF1 ARFGEF3 CELSR2 CACNA1H SACS ZNF407 CABIN1 DCHS1 BAZ2A SBNO1 CTNND2 ADNP NOTCH3 SPTBN1 POGK SPECC1L SH3PXD2B PTPRJ ANKRD12 RANBP6 PLEC GRK3 USP34 NYNRIN KDM4A FRY RABEP1 TCF20 NFX1 SPTBN2 DROSHA DSP BCL9 GLI3 VPS53 NAV1 MDN1 UBE3A CDC42BPB HIVEP1 CHAMP1 MCM4 PPP1R9B PATZ1 SETD1A GPRASP2 PLCH1 HDLBP KLHL11 EIF3B EDC4 HEATR5B PTPRF FNIP1 BLTP2 CRMP1 CSDE1 GTF3C4 ADGRL2 GCN1 DNAJC14 PCNX1 TNRC18 RAPGEF1 DENND5A HERC2 KBTBD2 BCORL1 CLTC PIK3CB KDM5B PER1 BRWD3 USP22 CELSR3 SEC24B POLR2A PBRM1 RAI1 ABR ZNF197 BIRC6 NIPBL RRM1 PITPNM1 ASH1L DNAJC5 EIF4G2 CIC COPB1 CNOT1 UNC13B KIF1A CLASP1 NCKAP1 FAT3 PUM1 LATS2 MED13L PHLPP1 ODC1 RPTOR ABCA2 PDCD11 FSCN1 TBC1D1 CKAP5 DENND2A POLR3A SNRNP200 FANCD2 VPS18 ECPAS TBC1D9B PRPF8 JAK1 EPC2 PJA2 PCDH1 TANC2 NUP205 EML4 NUP133 ZNF445 ANK3 ARHGAP35 OGDH AXIN1 URB1 MADD PIK3CA NCOA1 COPA PRICKLE1 SIPA1L1 TBC1D9 PTPRU CAD VCPIP1 KDM5C PRRC2B ANK2 NF2 NEXMIF SETX NACC1 RBSN TSC2 PCDH7 TLN1 IPO5 DUSP8 EPRS1 PI4KB DSTYK FLNA CLSPN EEF2 SEC16A MFN2 SCAF1 KIDINS220 KMT2D TOPORS MMRN1 NSD2 SLC35E2B PI4KA KMT2A GLI2 CNOT12 ZMYM2 LARP1 USP9X NSD3 CLASP2 GTF3C1 AMOTL1 ZNF292 ATG2A KLHDC3 RAI14 KDM4B EPHA7 TTC3 FEM1A LIMK1 LONRF2 MAGED1 ZNF608 VARS1 PLXNC1 RB1 SALL2 CCDC88C NUMA1 FANCI IRS1 SSH2 BCOR MAP1B ZFHX3 UBE4A PDZD8 SRRM2 TNPO3 LLGL1 SIN3A VIRMA SEC24A TBC1D16 SDK2 ZBED4 ZBTB5 AFG3L2 MAP4K4 PRR14L MTMR4 TCP11L1 ZC3H18 PPP2R1A WNK1 LTA4H KLHL2 AP2B1 MCM3AP MDC1 TCP1 RUSC2 EP400 PLXNA1 PLEKHA8 PPP2R3A NACAD PIK3C2A EP300 LRPPRC PRDM4 ARID1A USP38 KIF13A CCT4 BLM EIF4G1 PUM2 NHSL1 ATP13A2 ANKRD28 BLTP3A ADGRB2 TRAPPC9 HK1 ZNF521 IRF2BPL PTPN11 HAUS6 QSER1 FXR2

Column: supp_gr.251405.119_Supplemental_Table_S1.xlsx-S1C_gene_lists-Unnamed_3
Caption: Supplemental Material
Genes (718): ZZZ3 HCN4 LARP1 CKAP2 KIDINS220 MYO18A TCF20 AKAP6 HK2 MED1 HERC1 MAGEE1 SETX ANKRD50 CLTC CAMSAP2 PRKDC MCM4 KIAA1671 KNL1 AGTPBP1 SF3B1 LRP2 ARHGAP35 PSMD2 SMARCA4 C2CD3 CSDE1 ZNF106 PRRC2A CHAF1A HELZ2 FREM2 POLR2A SMCHD1 MAP4K4 TTBK2 FAT1 PKP4 CAP1 USP24 PTPRZ1 TASOR ZNF423 USP19 TNKS2 CYFIP2 CERK SEC16A PJA2 TNKS KIAA1549L TANC2 AQR STAG1 ABCC1 PRDM16 PNPLA6 SIPA1L1 APBA1 SGSM2 UBAP2L CCP110 IARS1 INSR AP3D1 HIVEP2 ANK3 IGF1R CCT7 FLNC SEC23B AP1B1 ABL1 LTA4H PLXNC1 TP53BP2 PUM1 ZBTB5 PKM CCT4 CEMIP2 NUP214 KIF1B KIFAP3 AFF4 WNK2 SF3B3 XPOT ACSL3 MYH9 HECTD4 RB1CC1 FASN KMT2A NAV1 ZNF507 UPF1 NAV3 APC2 PHF2 KAT14 UBE3A ATP11A DSP NPEPPS RUSC2 LIG4 CCDC88C KIF26B KIF23 SCAP HADHA RANBP6 PI4KA SCAF1 ZFHX3 HIP1 STAT3 WWC3 ZMYM3 ANAPC1 POLR3A ANK2 KMT2D UBE2O NFX1 MGA SYNM EDC4 NCKAP1 UBE4A USP9X DOP1B CERT1 VCP NEDD4L LRP6 POLR1A LAMB2 AGAP1 PHKB DROSHA PTPN13 AHDC1 NYNRIN CYFIP1 KIAA0232 ICE1 DENND2A TPX2 PSD3 RRM1 MED13 SGO2 KIF3B IARS2 MCM6 LRP5 ADNP2 IREB2 LTBP1 TRAPPC9 SRRM2 MMRN1 XPR1 CTNND2 EPHB2 ACTN1 GBF1 ATP10D STAG2 NUMA1 DCTN1 PFKM KLHL11 MAPK6 DOCK6 DIAPH1 SPEN PLXNA4 CNOT1 NOTCH2 TP53BP1 EPRS1 LONRF2 PLXNA2 CTNNA2 BRPF1 NT5DC2 UNC13B HERC2 TLN2 IGF2BP1 PLCH1 CCT6A NAV2 RNF213 ADGRL2 RAI14 CHD4 MTCL2 TTC3 POLE VCPIP1 ZNF407 KDM4B TRIP12 RAB11FIP4 FGFR3 HECTD1 NOTCH3 ARHGAP39 MTHFD1L WDR7 RANBP2 AP2A1 DDX24 DICER1 AHNAK2 VPS8 DOCK3 NF1 MTOR CEP170B NOTCH1 CKAP5 EIF3B DOCK7 NIPBL KDM3B PPP1R26 NSD2 ARHGEF12 ZNF516 PTPN11 SACS NES MAP1B PRPF8 ATP13A2 AP1G1 PLEKHG1 RNF123 ZNF770 EIF4G2 ECPAS RPTOR FBXO11 GTF3C4 ARID1A TSC2 BSN MAST2 ZFR PIK3C2B KIF21B KDM3A EEF2 FNIP2 KIF1A NBAS GALNT1 ADGRV1 ZNF197 RLF DHX38 KLHL9 BAG6 LRPPRC XPO6 NHSL1 SNRK NRIP1 MYO16 IGF2R ATMIN PARP4 DHX57 RB1 USP11 SNRNP200 ATP9A SALL4 ZNF318 USP10 MN1 MXRA5 BCL9L LMTK2 ARHGAP32 MYOF KDM5B SCRIB BIRC6 KDM5A URB2 ARHGEF17 MAP2 ABCA2 ASXL1 DGKD DLGAP5 CTNNA1 VPS35L ABCA3 ARID1B PI4KB SMS ACO2 FXR2 USP38 CELSR3 DDB1 XPO7 MAGED1 ASCC3 VWA8 NUP133 DCAF1 ZFHX2 TENM4 TECPR2 DDR1 LAMC1 KDM2A AFDN SVIL REXO1 EIF2AK1 KDM4A BRWD3 PAPSS1 CHD7 HIF1A FLNB PCNX1 DIP2B BAZ2A SETD1B TRIM24 URB1 GIT1 MYO5A EML4 AP2B1 EXOC2 USP32 TNIK SPATA13 MCM2 DOCK11 ATP5F1A ZNF292 GCN1 ASAP3 PER1 PLS3 NUP155 RBSN HDAC6 GNPTAB STON2 SDK1 RPAP1 TRRAP AKAP11 KLHL5 FHOD3 MAP3K1 SH3BP4 SMCR8 NOL4 CDC42BPB XPO5 UBR4 MAP1A PARP14 XRN2 ACACA SETD2 AP2A2 TULP4 IRS2 PTPRG ERBB4 ARHGAP29 ARMCX4 CAMSAP1 CENPF SALL2 HEATR1 NCOA1 SUPV3L1 MSH6 EIF4G1 KIF5C PHLPP1 SLC8A2 DOCK10 HK1 HIVEP1 VCL ATG2A EP300 CUL7 MYO10 GAK R3HCC1 MYLK TOP2B SEC24A TANGO6 SEMA6B DHX9 ANKRD12 UNC45A UBA1 IPO8 DOCK1 DNAJC6 PRAG1 HNRNPUL1 AXL ATP8A2 ZC3H7B ZZEF1 CRYBG3 DNMBP SIN3A NCAPD2 SUPT6H PLEC FBXW11 OPA1 BUB1 LTN1 HUWE1 KBTBD6 FOCAD VPS13D HCFC1 MFN2 RTN4 TJP1 UTP20 CAND1 PBRM1 TNPO2 ADGRB2 BRPF3 PTPRF MPDZ DACT1 RIC1 YLPM1 SETBP1 CRB2 PHLDB1 RBM15B EIF4G3 KIF26A DYNC1H1 GNE WDFY3 ALMS1 CHD3 EFTUD2 KPNB1 FBN2 USP5 PDZD4 TCAF1 PCDH17 ADAR SPAST ZMYM4 FAT4 TASOR2 ZFHX4 PHF3 ZMYND8 PRR14L NBEA ASPM RIF1 MTHFD1 EIF4A2 PRICKLE2 PLXND1 PLXNA1 SHROOM3 IQGAP2 AFF2 THADA CACNA1H MTREX ARID2 KIF13A SYNE2 SMG8 HEATR5A DGKK RAD54L2 IPO7 SEC31A ZNF644 DCHS1 ZRANB1 MAP4 LPIN2 CLASP1 TBCD HEATR5B INTS1 TNRC18 CABIN1 PDZD8 NSD1 CELSR1 NCAPG2 MKI67 SULF1 ANKRD17 UNC13A DDX1 MYO1B SRGAP1 ZFYVE26 ACLY CNOT12 COPA WSCD1 ZSCAN29 DNM2 WIZ RPS6KA2 ZBED4 IRF2BPL ZMYM2 GTPBP1 SPTBN2 NEXMIF ATAD2 EML1 PDCD11 ZC3H4 PJA1 ZNF462 SNX19 LLGL1 ZC3H3 SPTAN1 PTPRS ZNF646 COPB1 LRRC8A MED13L TENM3 PTPRK DENND5A ARNT2 CADPS2 PSME4 SYNRG CCDC80 TLN1 ARFGEF3 PIK3CA ZSWIM5 SIPA1L2 IRS1 CTNNB1 CSE1L IBTK LRP1 TBC1D9B TRAF3 GEMIN5 WDTC1 KDM5C ZKSCAN1 GTF3C1 SBF1 SBNO1 ZNF48 MED12 ARFGEF2 CREBBP EP400 DLG5 SPTBN1 ZNF217 NUP188 MDN1 DDX3X FAT3 ESYT1 ABR CPS1 INPPL1 FLNA OGDH DIP2C PCNX3 PSMD1 TNS3 BOD1L1 ZC3HAV1 AFAP1 ODC1 AMOT RNF216 MYCBP2 HDLBP CTNNAL1 CCT8 PPP2R3A MPRIP ATP5F1B SREBF2 MACF1 WNK1 TENM2 PRRC2B TBC1D1 SHROOM2 ATXN10 TBC1D9 EXOC4 NBR1 MADD IQGAP1 BCOR AKAP13 ADNP ERBB2 AEBP1 TRANK1 HTT IQSEC1 ARHGAP28 PLEKHM2 BLTP2 CAD AHNAK LMTK3 TRIO NUP153 MIB1 JAK1 TTC28 KAT6A SCYL2 BAHCC1 AKAP12 ACOX1 NEDD9 EXTL3 PREX1 PLCL1 NUP205 RAI1 IPO5 SEC24D CELSR2 NCOR2 AGRN TTF1 NNT GAPVD1 USP7 OBSCN GPRIN1 RALGAPB SMG6 SON PARP1 VARS1 RAPGEF1 DNAJC14 COPG2 XRCC5 ATP2B4 USP47 GOLGA3 CHD8 APC LTBP4 ZNF142 ZER1 ZKSCAN2 WAPL SEC24B EPHA7 FBXO10 LPCAT1 ZDBF2 PPP1R15A VIRMA FAM171A1 BRD1 WNK3 SHC3 TEX2 UBE4B DENND5B COL12A1 PIKFYVE TOP2A SALL1 BICD2 KALRN POLR2B SH3PXD2B BLTP3B PITPNM1 EIF2AK4
